Paper: PMC11561699 (part 2 of 2)
Gene lists read by software from the paper's tables and supplementary files (Rummagene). Names were converted to human gene symbols, whatever the organism studied; row order is not kept.

Column: ACEL-23-e14297-s004.csv--gene
Genes (998): ABCC1, ABCC3, ABHD12, ACAT2, ACIN1, ACTA2, ACTB, ACTG1, ACTG2, ADAMTS19, ADAMTS2, ADAMTS6, ADAMTSL1, AEBP2, AFF3, AK1, AK3, AKR1B1, ALPK2, ALYREF, ANGPT1, ANGPTL2, ANGPTL4, ANK2, ANKRD28, ANLN, ANO4, ANP32A, ANP32B, ANP32E, ANTXR1, ANXA1, ANXA5, AP1S1, AP2B1, APEX1, APLP2, APOE, AREG, ARF4, ARHGAP24, ARHGDIA, ARID5B, ARL6IP1, ARL6IP4, ARL6IP5, ARLN, ARMC9, ARMCX3, ARRDC4, ARSJ, ASAP1, ASCC3, ASPM, ATOX1, ATP13A3, ATP1B3, ATP2B4, ATP5IF1, ATP5ME, ATP6AP1, ATP6AP2, ATP6V0B, ATP6V0C, ATP6V0E1, ATP6V1D, ATP6V1E1, ATP6V1F, ATP6V1G1, AXL, B2M, BAMBI, BBLN, BCAP31, BCL2L1, BCL2L12, BEX3, BIRC5, BLCAP, BMPER, BNC2, BNIP3L, BRD9, BRI3, BRK1, BUB1, BUD23, BZW1, C11orf96, C18orf32, C1QBP, C1orf122, CACYBP, CADM1, CALD1, CALM2, CALR, CAMK2N1, CAMLG, CARD16, CAV2, CAVIN3, CBX1, CBX3, CBX5, CCDC107, CCDC34, CCDC50, CCDC68, CCDC80, CCDC85B, CCN1, CCN2, CCNB1, CCNB2, CCND1, CCNI, CCPG1, CCT4, CCT5, CCT6A, CD248, CD44, CD46, CD59, CD63, CD81, CD9, CDC20, CDC42EP5, CDC50A, CDCA3, CDH13, CDKAL1, CDKN1A, CDKN3, CEBPD, CEMIP, CENPE, CENPF, CENPH, CENPM, CENPN, CENPU, CENPW, CEP55, CFDP1, CHAC1, CHCHD10, CHCHD2, CHD4, CHIC2, CHMP5, CHN1, CHPF, CHPF2, CHRM2, CISD1, CKS1B, CKS2, CLDN11, CLIP2, CLMP, CLSPN, CLTB, CLU, CMSS1, CNKSR3, CNN1, CNN2, CNPY2, COA1, COL12A1, COL1A1, COL1A2, COL3A1, COL4A1, COL4A2, COL6A2, COL6A3, COL8A1, COMMD4, COMT, COPS6, COPZ2, COTL1, COX14, COX17, COX20, COX6A1, COX7A1, COX7C, COXFA4, CPEB2, CRIM1, CRYAB, CSGALNACT1, CSGALNACT2, CST3, CSTB, CTHRC1, CTSA, CTSB, CTSC, CTSD, CTSL, CTTN, CYB5R1, CYB5R3, CYBA, CYCS, CYSTM1, DAB2, DAD1, DBI, DCBLD2, DCN, DDA1, DDAH1, DDRGK1, DDT, DDX1, DDX18, DDX21, DDX24, DDX39A, DDX5, DEK, DHFR, DHRS7, DHX15, DHX29, DKC1, DKK3, DLC1, DLGAP5, DMD, DNAJB4, DNAJC8, DNMT1, DOCK1, DOCK10, DPF3, DPH3, DPP4, DPYD, DPYSL2, DTYMK, DUSP1, DUT, DYNC1I2, DYNC1LI2, DYNLL1, DYNLT3, E2F7, EBNA1BP2, EEA1, EEF1A1, EFEMP1, EFEMP2, EGR1, EHBP1, EIF1AX, EIF3I, EIF4A1, EIF4EBP1, EIF5, EIF5A, ELL2, EMC3, EMC6, EMC7, EMP1, ENAH, ENO1, ENY2, EPAS1, EPB41L2, EPHX1, ERLEC1, ETFB, EXOSC8, EYA4, F3, FABP5, FAM162A, FAM174C, FAM177A1, FAM227B, FBL, FBLN1, FBN2, FBXO32, FBXO9, FERMT2, FGF2, FGF7, FHL2, FKBP1A, FKBP3, FLNC, FLRT2, FMN1, FN1, FOS, FOSB, FOXM1, FOXP1, FRMD4A, FRMD5, FRMD6, FST, FTH1, FTL, FUS, G6PD, GABARAP, GABARAPL1, GABARAPL2, GADD45A, GAL, GALNT5, GALNT7, GAS6, GBE1, GCC2, GDF15, GINS2, GLB1, GLIPR1, GLRX, GLS, GMNN, GNL3, GOLIM4, GPATCH4, GPC6, GPX4, GRN, GSN, GSTM3, GSTO1, GSTP1, GUK1, GULP1, H1-10, H1-2, H2AC19, H2AC6, H2AJ, H2AX, H2AZ1, H2AZ2, H2BC5, H3-3A, H3-3B, H4C3, H4C8, HACD1, HAGH, HDAC2, HDGF, HEBP1, HEG1, HELLS, HEXA, HGF, HLA-C, HM13, HMGA1, HMGB1, HMGB2, HMGB3, HMGN1, HMGN2, HMMR, HNRNPA1, HNRNPA2B1, HNRNPA3, HNRNPAB, HNRNPC, HNRNPD, HNRNPDL, HNRNPH1, HNRNPH3, HNRNPK, HNRNPM, HNRNPR, HNRNPU, HNRNPUL1, HRH1, HSP90AA1, HSP90AB1, HSP90B1, HSPA5, HSPB6, HSPD1, HSPE1, ID1, ID3, IFI16, IFI27L2, IFI6, IFIT2, IFITM2, IFITM3, IGF2BP2, IGFBP3, IGFBP4, IGFBP5, IGFBP6, IGFBP7, IK, IKBIP, IL7R, ILF2, ILF3, INHBA, INPP4B, ISCU, ISG15, ITGA2, ITGB3BP, ITGB5, ITGBL1, ITM2B, ITPRID2, ITPRIPL2, JCAD, JOSD2, JPT1, KAT6B, KCNMA1, KCNN2, KHDRBS1, KIF1C, KIF20A, KIF20B, KIF4A, KIF5B, KIRREL3, KLC1, KLF12, KLF6, KPNA2, KPNB1, KRTAP2-3, KRTCAP2, LACTB, LAMA4, LAMB1, LARP6, LAYN, LBH, LDAF1, LDB2, LDHB, LEPROT, LGALS1, LGALS3, LIMA1, LITAF, LMNA, LMNB2, LMO4, LMO7, LMOD1, LOX, LOXL2, LPAR1, LPP, LRP10, LRPAP1, LSAMP, LSM2, LSM3, LSM4, LSM5, LSM7, LUM, LY96, MACF1, MAD2L1, MAGI2, MAP1A, MAP1B, MAP1LC3A, MAP1LC3B, MAP3K5, MARCKS, MARCKSL1, MCFD2, MCM3, MCM5, MCM7, MDK, MDM2, MEGF9, MEIS1, MEIS2, METAP2, METRN, MFGE8, MFSD1, MGAT5, MGST1, MGST3, MICA, MID1, MKI67, MMP1, MMP14, MMP2, MMP24OS, MMP3, MOXD1, MPC2, MPZL1, MRPL23, MRPL3, MRPL32, MRPL36, MRPL41, MRTO4, MT-ATP6, MT-ATP8, MT-CO1, MT-CO2, MT-CO3, MT-ND3, MT-ND6, MT1E, MT2A, MTPN, MXD4, MXRA8, MYDGF, MYL12A, MYL12B, MYL9, MYLK, MYO10, NABP1, NASP, NAV1, NBAS, NCAPD2, NDUFAB1, NDUFB1, NECTIN3, NEDD8, NEK10, NEXN, NFE2L2, NHP2, NID2, NIPAL3, NME4, NNMT, NOP10, NOP56, NOP58, NPC1, NPC2, NPDC1, NPM1, NPTN, NQO1, NR2F1, NRG1, NRP1, NSA2, NT5C, NT5DC2, NT5E, NUCKS1, NUCLEOLIN, NUDC, NUDT1, NUPR1, NUSAP1, ODC1, OLFML3, OPTN, OSBPL8, OSTM1, OXR1, PA2G4, PAFAH1B3, PAICS, PALLD, PALM2AKAP2, PAMR1, PAPPA, PAPSS2, PARD3B, PARP1, PBK, PCBD1, PCBP2, PCDH9, PCLAF, PCMTD1, PCOLCE, PCYOX1, PDAP1, PDE1C, PDE5A, PDE7B, PDIA4, PDIA6, PDLIM2, PDLIM4, PDLIM7, PEA15, PEG10, PELO, PERP, PET100, PFDN1, PGD, PGRMC2, PHB2, PHF19, PHGDH, PHLDA2, PHLDA3, PIMREG, PINK1, PLAT, PLCB4, PLD3, PLEKHB2, PLEKHO1, PLIN2, PLOD2, PLP2, PLPP3, PLXDC2, PMAIP1, PMP22, PNN, POLD4, POLE3, POLR1F, PPARG, PPIC, PPM1G, PPP1R14B, PPP1R3C, PRC1, PRDX1, PRDX2, PRDX4, PRDX5, PRDX6, PRKCA, PRKD1, PRKDC, PRKG1, PRMT1, PRNP, PRPS1, PRR11, PRR16, PRRX1, PRRX2, PRSS23, PSAP, PSG4, PSG5, PSIP1, PSMB5, PSMC3, PSMC5, PSME1, PTCHD4, PTGDS, PTGER2, PTGES3, PTMA, PTMS, PTN, PTTG1, PTTG1IP, PTX3, PURA, QKI, QPRT, QSOX1, RAB11A, RAB13, RAB1A, RAB32, RAB34, RAB5IF, RABAC1, RACK1, RAD21, RAI14, RALA, RALGPS2, RAMP1, RAN, RANBP1, RASSF8, RBBP7, RBFOX2, RBIS, RBM3, RBM8A, RBMS3, RBMX, REEP5, RER1, REXO2, RGMB, RGS17, RGS7, RHEB, RHOBTB3, RHOC, RHOQ, RIOK3, RNASEK, RND3, RNF7, ROBO2, RPA3, RPL10, RPL10A, RPL12, RPL14, RPL21, RPL22, RPL22L1, RPL23, RPL3, RPL34, RPL35, RPL35A, RPL36, RPL36A, RPL37, RPL37A, RPL38, RPL39, RPL39L, RPL4, RPL41, RPL5, RPL6, RPL7A, RPLP0, RPS15A, RPS17, RPS2, RPS21, RPS23, RPS25, RPS26, RPS27, RPS28, RPS29, RPS3, RPS3A, RPS6, RPS7, RPS8, RPS9, RPSA, RRAD, RRAS, RRM1, RRM2, RRM2B, RRP15, RTN4, RUVBL2, S100A11, S100A4, SAP18, SARAF, SAT1, SBDS, SBF2, SCOC, SDF2, SEC62, SELENOM, SELENOW, SEMA3A, SEPTIN11, SERBP1, SERF2, SERINC1, SERINC2, SERINC3, SERPINE1, SERPINE2, SERPINH1, SET, SFPQ, SFRP1, SGIP1, SH2D4A, SH3BGRL3, SHCBP1, SIVA1, SIX1, SKA2, SLC1A5, SLC20A1, SLC25A3, SLC25A5, SLC2A3, SLC2A4RG, SLC35F5, SLC8A1, SLIRP, SMARCE1, SMC1A, SMC2, SMC4, SMS, SMURF2, SNRPA, SNRPA1, SNRPB, SNRPC, SNRPD1, SNRPE, SNRPF, SNRPG, SNRPN, SNX3, SOCS1, SOD1, SOD2, SON, SOX5, SPARC, SPATS2L, SQSTM1, SRP14, SRP9, SRRM1, SRSF2, SRSF3, SRSF4, SRSF7, SSR2, SSR4, SSRP1, ST13, STC1, STC2, STMN1, STOM, STUB1, SUCLG2, SUCO, SUGCT, SUMO2, SUN1, SUPT16H, SVEP1, SVIL, SYNCRIP, SYNE1, SYNGR1, SYT1, SYTL2, TACC1, TACC3, TAGLN, TAGLN2, TAOK3, TAX1BP1, TBL1X, TCF12, TCF4, TENM3, TERF2IP, TFPI2, TGFB1I1, TGFBI, TGFBR2, TGFBR3, TGM2, THBS1, THOC7, THSD4, TIGAR, TIMM10, TIMM44, TIMP1, TIMP2, TIMP3, TK1, TKT, TM4SF1, TMA16, TMA7, TMBIM6, TMED3, TMEM147, TMEM158, TMEM160, TMEM179B, TMEM205, TMEM208, TMEM47, TMEM50A, TMEM59, TMPO, TMSB10, TMTC1, TNC, TNFRSF10D, TNFRSF11B, TNFRSF19, TNS3, TOMM40, TOP2A, TOX, TPM1, TPM2, TPM3, TPM4, TPRKB, TPX2, TRA2A, TRA2B, TRAM1, TRHDE, TRIM28, TRIO, TSC22D1, TSC22D2, TSPO, TUBA1A, TUBA1B, TUBA1C, TUBB, TUBB3, TUBB4B, TXN, TXNDC17, TXNIP, TXNRD1, TYMS, UACA, UBA52, UBB, UBC, UBE2B, UBE2E3, UBE2H, UBE2I, UBE2S, UCHL1, UCHL3, UFD1, UGCG, UQCC2, UQCR11, UTRN, VAMP2, VAMP3, VAMP5, VCL, VDAC2, VIM, VKORC1, WFDC1, WIPI2, WNT5B, XRCC5, XYLT1, YBX1, YIF1A, YIPF3, YPEL5, YWHAE, YWHAH, YWHAQ, YWHAZ, ZFAND2A, ZFAND5, ZFHX4, ZFP36L2, ZFPM2, ZMAT3, ZNF106, ZNF622, ZWINT, ZYX
